Paper: PMC5007654 (part 1 of 3)
Source: Rummagene, which extracts columns of genes from supplementary tables. Genes are given as human symbols even where the study used another organism, and not in the table's order.

Column: srep32566-s2.xls-DISEASE_GENE-ADCY2
Caption: Supplementary Dataset 1
Genes (205): ANO6, CD8B, FHL5, ANXA11, IGFALS, CNTN4, BET1L, C2, ACAD10, RNASEL, HLA-DQA1, FABP12, CNTN5, CCDC170, MTHFD2L, WNT7B, AIF1, HLA-B, CHEK2, MMP8, ADAMTS13, LPXN, BATF3, APOA5, POU3F2, ARAP1, CYP4F2, GRB14, ACAN, ARMS2, TCF3, ASAP1, ANKRD27, ARPC1A, LTBP1, DUSP11, CETP, BACH2, BMAL1, CALHM6, VTI1A, G6PD, IL18, PHACTR1, TPCN2, BUD13, CR1, DNAJC24, ACE, APOC1, CA13, EPAS1, RNF5, TLE3, PDE8B, AP2A2, IKZF4, IL18R1, RREB1, BMP6, UNC13A, BAZ2B, ASH2L, LSP1, CDH13, FUBP3, ERAP1, LPP, MECOM, UBE2L3, SLC13A3, IRF1, APOE, ALDH2, MTHFR, AP3M1, CHRNA5, ZNF264, CYP27C1, BCL11A, TF, BCL2L1, HERC2, SLC2A9, IL33R, LPA, TARDBP, ARSB, FRY, FMR1NB, ATXN2, ELOVL2, IRF4, ADCY3, IRF6, WDR76, KHDRBS3, ALDH1L1, TLCD4, CDK2, GSDMB, CUX2, CASR, OAS2, SH2B3, FCGR2A, APOB, ADAMTSL3, ABCA1, IL18RAP, SLC45A3, HDAC9, CERS3, FGF23, ZNG1B, CLK3, HNF1A, GPANK1, CYP2A6, HFE, ADARB2, ADNP, CSNK2A2, DCSTAMP, CNIH2, WNT4, MC1R, ABCF2, NTRK2, COBLL1, ADCY4, ARID5B, CSRNP1, HLA-C, BAIAP2L1, PTPN22, CNTRL, GTF2H1, CYP1A1, FAM3C, CDKAL1, FUT3, XIRP2, BACE2, EDEM2, CSGALNACT2, BTNL2, AS3MT, SNTB1, MTNR1B, ABI3BP, BCL2L11, ADO, ATP11A, MORC4, GC, CBX7, CDKN2A, PDYN, CFH, BCKDK, BAK1, CD46, ARPC2, SELP, ANK2, FLACC1, ANKRD9, DGKH, ANKRD55, ABO, DGKK, ABCC1, NOTCH4, GRIK1, BARD1, AGXT2, ADAMTS6, AGPAT4, ADH1B, GJD2, CDHR3, ALPL, PARD3B, CCDC91, COL11A2, BTBD9, FADS1, BCAS3, CHSY1, CENPU, JMJD6, DNMT1, CRHR1, FTO, CPS1, CYP2C18, LDLR, AUTS2, ATF7IP, ABHD3, RBFOX1, CCDC141, ACRV1, SGF29

Column: srep32566-s2.xls-DISEASE_GENE-ANK3
Caption: Supplementary Dataset 1
Genes (217): ALG14, TEX12, C3, P2RY11, IFI44L, EIF2AK3, ADH7, CCDC15, KIAA0232, KANSL1, RSBN1, CA2, SLC15A1, HMGA2, STX1B, NR3C2, DLC1, GORASP1, NUP205, MIA, C2, TNNT3, CALCA, TOMM40, ADAD1, GSDMA, ASIP, FNDC4, HDAC9, RIN3, PAX7, CDK6, SYCP2L, BTNL2, MYC, CASP8, HLA-C, ABCC4, HSPA6, NRAS, HK1, EXO1, CHID1, BCAS3, FNDC3B, CEP72, ADH1A, CASP10, CD247, CSNK1A1, OCA2, LTA, ATP2B1, SLC8B1, RTEL1, CYP1A2, IRS1, IFT20, PROCR, PLPP3, MEX3C, SCN1A, IL23R, CR1L, PINX1, GRN, CELSR2, CYP2C19, DUXA, LRP1, SCARB1, GRB14, MTOR, TYRO3, HFE, LRRC20, ELP4, HLA-DQB1, F11, GGT1, DNAJC27, EDIL3, BRCA2, MFSD11, APOA1, CUBN, TCF7L2, ACSM2B, PCSK1, NTN1, FRMD5, C1QTNF6, IL12B, CFHR3, AFP, ADAMTS17, GOLGA6L4, IRF4, IL18, CDKN2B, TOX3, AGPAT1, CFHR4, DPP9, AUTS2, KLK15, RASGEF1A, FADS1, CETP, CMIP, BCHE, MECOM, COL11A2, HLA-DPB1, DIP2C, IL18R1, BMAL1, MMEL1, FGF21, SH2B3, CAV1, CHRNA5, FADS2, APOC3, CLN3, ADO, SMARCD3, CBS, FABP4, ALPL, DMGDH, RSPO3, DMRT1, FOXE1, CA11, HPS5, DIO1, DLG1, KIF21B, CFB, UACA, CIDEB, ACOXL, DGKA, SIRPA, NAT8, GCK, ADAMTS13, CRHR1, BUD13, APOE, BHMT, HLA-DQA1, F5, IL2RA, CYP3A43, GCKR, MUC1, PLCL2, APOB, EFEMP1, IL18RAP, NUBP2, IL1R1, GRIN2B, SERPINE1, GPN1, ASRGL1, CIMAP1A, SLC6A20, CDC42BPA, DKK2, CYP2A6, ATP1B1, SLCO1B3, WT1, ZFHX3, CERS3, FAM234A, PTHLH, KLRC4, FGF6, HLA-DRA, COBLL1, ACYP2, RIPPLY1, DDX1, GPR137, OR10J5, DNAH6, F12, FSTL5, EXOC1, SLC24A4, RDH5, PTPN11, VEGFA, ADCY5, ARID5B, CD46, LEPR, FUT6, COL4A4, HLA-DQA2, CELF2, CLMN, IKZF3, MYO7B, ESR1, FTO, CARS1, PTGER4, HEATR3, CCR2, VIPR2, VCL, GBA1

Column: srep32566-s2.xls-DISEASE_GENE-ODZ4
Caption: Supplementary Dataset 1
Genes (225): KCNK4, RALY, ZSCAN2, BST1, TPCN1, PRKAG2, SYNE2, RPL6, SORCS2, ALDH2, GOLPH3L, PTPRB, AVP, TRPC4AP, CD300LF, ESR1, MECOM, FAM107B, FADS2, THSD4, GDF5, IFNL3, CHSY1, EIF3C, GCKR, ADAMTSL3, ATP2A2, KCND3, LTB, HSPA1L, GSDMB, CHRM2, ACKR1, HLA-DQA2, OPTN, FGFR2, CPS1, IL5, FUT1, FNDC4, ELMO1, FAM3C, FABP5, CRACR2B, SUPV3L1, PSMD3, FERD3L, NRTN, OCA2, RGS14, CAPZB, CCR3, FADS3, F2, AP3D1, NRG1, CYP2D6, COBLL1, ADRB1, FOXA2, ATXN2, MTX1, PITX2, TPRKB, MYNN, GPATCH1, PDGFRA, DSP, HLA-DPB1, MRTFA, PTH, BHMT2, FAM3B, LIPC, FADS1, IRF4, PLEKHA1, MICB, ATP2C2, CHEK1, CYP24A1, HAPLN1, LDLR, CCHCR1, HBD, ETAA1, SHROOM3, PA2G4, SMOC1, IFIH1, ADH1B, THADA, CPNE4, FGF7, MC1R, ITGA4, CFH, ZBTB40, RET, GRN, TSLIG3B, FAS, NEDD4, POC1B, CTAG2, PDE3A, POR, FANCL, ICOSLG, HLA-C, NAXE, POMC, CDKN2A, IL33R, DICER1, LYRM9, EPHB4, HYKK, CABIN1, PCSK6, NECTIN2, BRAP, CNN3, TTC21A, NOTCH4, HLA-DQA1, SORT1, GAS7, PHTF1, CYP2C8, HLA-DRB1, APOE, DLG2, HLA-DQB1, NUMBL, CEBPE, FAM114A1, MPPED2, ORMDL3, TFAP2B, APOA4, FUT2, EEFSEC, HSD17B12, DMRTA1, PAPSS1, ATP1B2, BDNF, HLA-DQB2, TNFRSF6B, APOA5, MAPT, RIC8A, TMPRSS6, ASPA, LHFPL2, RAD51AP1, ACADM, SLC2A9, APOC1, RAC2, ZNF512, SLC17A1, EEF2KMT, BTN1A1, ADAT1, MADD, PROCR, IL2, IL6R, TRIM4, DBP, PTPN2, LRP12, CAPN14, PEX10, BZW2, WDR1, PPP2R2C, CFHR1, KLK3, ABCA1, CELSR2, BANF1, HGS, GTF2IRD1, DHRS1, PIK3CG, COL8A1, HLA-DPA1, CA3, B4GALT1, PDE4D, TBC1D8B, CAMK2B, PAX8, JMJD1C, HPD, SCN1A, DSCAML1, CCDC63, CASP8, ZNF365, CCDC88B, ADK, STAT4, EIF3E, FSHR, BCO2, MXRA7, CHEK2, CD46, KITLG, GCFC2, UGT1A1, INS-IGF2, VAX1, NAF1, AMPD1, SIX6, MICA, SH2B3, TRA, LDHA, TMEM68

Column: srep32566-s2.xls-DISEASE_GENE-TRANK1
Caption: Supplementary Dataset 1
Genes (231): NOTCH4, FUT8, SIRT3, MAPT, ABCG2, CCDC62, ETS1, SURF2, TANK, CFAP251, CCR5, SPON1, WDR48, HLA-DQB1, FUT2, ZXDA, ATP10D, CLDN2, FEN1, CABLES1, TYR, ITGAM, CFHR4, ADCY3, RBP3, MEF2C, MEF2D, PROC, EGR2, FOXF1, UGT2B10, AREG, TMEM196, RAB5B, RSPO3, ASCC3, MAMLD1, NRG1, HSD17B8, PRRC2A, CYP2R1, TERT, CITED2, PRDX5, SH2B3, TNFRSF19, WNT16, MYC, CRP, VRK2, BDNF, ADGRG6, HCN4, GRIA1, GREB1, HLA-DQA1, BTNL2, CDKAL1, PAX1, CD58, TRB, FADS3, LYN, LHFPL6, ACSL6, LYPLAL1, ELOVL2, TNS3, TMEM215, IRF8, NOS2, LPA, SGSM3, ATXN2, HLA-DRA, EIF3E, CD40, TOMM40, POLDIP2, IKZF2, VPS26A, PML, HELQ, PSRC1, MS4A4E, IRF4, RAPSN, MAP2K5, FADS2, RSPO2, CPNE8, HLA-DQB2, SLAMF6, TP53, MECP2, EXOC3, CASR, COL4A3, CUBN, FLOT1, ARMC2, ALMS1, ACKR1, EXOC2, ZNF652, MAMSTR, TRAF1, ABRAXAS1, CCDC121, SNRPA1, MAF, GLIS3, KLKB1, BTBD16, ELP4, GCKR, GNAS, BCAM, GPANK1, FNDC1, IL33, HBG1, GRIN2A, FAM13A, F13A1, LY86, CYP2C9, TRPM6, WFS1, ACTA1, HYKK, RWDD3, F5, TSLP, MBIP, IL13, BCL6, CSDE1, ADH1C, SCN2A, FEZ1, ZKSCAN5, ACE, GATA3, DDX54, SMARCA4, MKX, SOX5, IL38, CHD9, BCAR1, HLA-DRB5, NFKBIL1, ABCB11, HLA-C, FCER1A, SLC34A1, CHRNA3, DOT1L, STAT4, EDC4, HHIP, ARHGEF3, SLC24A4, MICA, KLF3, CDKN2A, IMPA1, FAM3B, TMPRSS6, MMP12, DGKD, BUD13, KCNQ1, MSRA, IL21, RFT1, WDR11, BHMT, GGT5, SMG6, IL36R, TMEM50A, DENND1A, IL2, HNF1A, MYL2, CUX2, LTB4R, APOA5, MYH7B, CACNA1D, TSPAN13, ATM, PHGDH, LDHC, CDC5L, BACH2, FGF5, EPHA3, AKR1E2, SRSF2, RBFOX1, ADCY9, MAGEC2, GPD2, PPP1R3B, HACE1, GNMT, IL27, CFHR3, CCR1, TP63, REL, PRKCE, CAV1, GABBR2, SGSM2, PRDM11, HTR3B, ZHX2, CDSN, ERAP1, ZFPM2, HLA-DRB1, HMGA2, MSMB, STH, ZPBP2, NPLOC4, B9D2

Column: srep32566-s2.xls-DISEASE_GENE-MIR2113
Caption: Supplementary Dataset 1
Genes (234): MYB, OAS1, HLA-C, FILIP1L, GATA2, RPL18, CDKAL1, TNFAIP3, CDKN2A, PSPH, ST6GAL1, CHRNG, RIN3, TACR1, TGS1, SPTBN1, GREM1, NDUFAF6, FTO, TRIM31, ABCG5, EMC2, TTC9, IER3, SPPL2C, IGFBP3, OBP2A, MRPL14, KCNN3, CSGALNACT2, MYO1D, LRRN2, GGT1, HEPACAM, SFRP4, SCGB1C1, BLTP1, IGF1R, COL5A1, TLR1, SHBG, SKOR1, HNF1A, RING1, LIN28B, SLC30A10, SLA, TMCO1, ITSN2, SLC45A2, TMPRSS6, TRAF3IP2, LSP1, RNF146, LPGAT1, MEF2C, MMUT, XIRP1, FADS1, HLA-DQA1, TCF7L2, SLCO1B1, NUPR1, MOBP, BCL2L11, CXCL12, MIX23, SARM1, ADH4, IRF5, CMPK1, TERT, DAB2IP, G6PC2, EGLN2, BCL2, TAP2, SRP14, BHMT2, TCF21, CCRL2, IZUMO1, PLN, SMG6, BCL3, NGFR, CCR3, SLC30A8, FADS3, ACYP2, SLC9A4, HELQ, EREG, PAFAH1B2, IRS1, PCSK7, IFT172, ZNF365, FEN1, PEPD, MUCL3, ILKAP, PRDM8, HLA-DRA, PTPN2, SERAC1, F5, FAM47E, COA8, CNTNAP4, IL18R1, ATF6B, PCDH7, BAZ1B, TBL2, GCKR, SETBP1, HLA-DRB1, CYP4F2, FGG, HLA-A, MYL2, PRIM1, BLK, ZXDB, RAD50, PDE4D, MACO1, CD80, TGFB1, DPY30, OR10J1, CA11, XKR6, SUPT3H, PLA2G7, ANAPC10, RPN1, CCHCR1, HSD17B12, SIM1, CDKN2B, SLC6A12, LPP, TBX5, HPSE2, SLC12A9, MC1R, LRRC34, BAD, PRKCQ, CFHR1, SPRY2, APOE, KCTD1, CHRNA3, PDGFC, GSDMB, LTB, HLA-DPA1, DUSP4, NDUFB8, SAA1, F7, IL21, HFE, CFDP1, STH, DEPDC5, TNRC6B, STN1, APOC3, NAT2, INSR, KITLG, MSH5, ZNF776, PMP2, SF3A2, PRSS2, SUSD2, TBC1D7, ALDH2, VEZT, LPL, LYPLAL1, SOX6, PRMT6, HLA-B, ANO3, NUCKS1, SUOX, BRAP, SURF4, DHX15, IKZF1, IL2RA, PFN3, PCDH11Y, HMGA2, SIRPB2, EDNRA, HBE1, DCDC1, IL23R, TFR2, CFHR5, TMEM120A, HLA-DQA2, PRRC2A, CTAGE1, IL13, ZPR1, MNAT1, CACNA1G, AJUBA, SELENOS, BCAS2, EOMES, STAT4, CPED1, ACMSD, F8, TNF, FANCA, CLPTM1L, NKX2-1, SPRY4, POLR1F, SORT1, CREBBP, WWOX, CPS1, ASIP

Column: srep32566-s2.xls-DISEASE_GENE-POU3F2
Caption: Supplementary Dataset 1
Genes (223): FTO, ATP13A2, ITIH3, KCTD13, ARHGAP11A, STAT6, POU5F1, PROCR, PHEX, SLC35F1, SPATA33, FUT6, CLMN, CD34, CDKN2B, STX6, XKR4, AQP1, RSPO3, BRSK2, ACTL7B, WNT4, MCCD1, CAMSAP2, XBP1, GATA3, VWA8, RAB29, MAFB, SRR, EPX, DCC, SCARB1, DIP2B, ITGA9, SCN1B, ASCC1, CLPTM1L, FLI1, HORMAD2, ACSM2A, GPLD1, SCARB2, HEPN1, FEN1, IL5RA, TNFSF15, HBS1L, WDR12, HLA-DRB5, F10, HERC2, PHACTR1, ECE1, TMEM135, LCORL, AR, KIF21B, CSF1, NCOA1, CCDC38, ADAMTS9, PDE3B, BAG5, CHST5, LPA, SACK1E, FADS2, DCDC1, EDEM2, VKORC1, ZNF512, OAS3, CNTN1, HAAO, MYB, DOCK7, CACNB2, FNDC3B, HLA-DQB2, IL18RAP, ZNF385B, CDKN2A, MICA, PLA2G6, HNF1A, NAT8, IRF8, ABCA1, TNXB, EXOC3L2, ZNF827, UBE2A, IL23R, TMEM161B, ABO, AHR, OBP2B, ORMDL3, ZC3H11B, JMY, CENPO, AIF1, IRF1, THADA, RSPO2, ORM1, SPIRE1, PPARG, SLC44A4, HLA-B, CYS1, TYR, DPEP1, EPGN, ADIPOQ, G6PC2, ZPR1, TERT, HLA-A, SHTN1, EPDR1, KLF13, SNX9, LEMD2, RAB3IL1, SLC5A5, NBPF3, TCF7L2, EHMT2, SULT1A1, BMF, LTF, ALDH2, STN1, LHCGR, ADH6, PMVK, CATSPER1, CCDC88B, DENND2C, CAMK2D, BLTP3A, PLCE1, MPO, MPP1, CAMK1G, ZPBP2, TYK2, CFAP45, CXCR5, KCNV2, SCN11A, SLK, FGF21, SLC7A9, HBG2, TG, TNPO3, KLF8, PRSS56, TMPRSS6, GSDMA, IKZF4, SPRED2, RASIP1, GCKR, GATA6, MIA3, EGFL8, FADS1, ZEB2, CCR2, RXRB, MTOR, LHX3, SLC6A13, COL8A2, KRTCAP3, SLCO1B1, CTLA4, HLA-DPB1, SRRT, BCAS3, FAM167A, PSORS1C1, ABCG2, PABPC5, TLR10, ABCG8, LDLR, ATP2B1, MTNR1B, OASL, KIF13B, MAPT, PDE4D, PITX1, IL13, ITPA, GRM5, CFB, LIN28B, SCD, HLA-DQB1, HHEX, SEBOX, KCNJ2, MEIS1, PRSS1, HLA-DQA2, MCM8, BET1L, TTC3, HLA-DQA1, CARMIL1, NLRC4, TRAFD1, PIP4K2A, SLC10A5, KANK1, HS3ST4, MAPK3

Column: srep32566-s2.xls-DISEASE_GENE-RP11-252P19_1
Caption: Supplementary Dataset 1
Genes (212): PHACTR1, CDKN2A, PPARG, RBBP8, FADS1, MICA, PDLIM4, DBH, EHMT2, DNAJC27, IKZF1, CHRM3, APOB, FAM13A, MACROD2, ADO, EPX, TKTL1, TNRC6B, DLG2, HYLS1, GNG11, HLA-DQA1, SIGLEC5, ATF6B, RAB3IL1, CCR3, F3, ABCC8, TOLLIP, CHST6, CNOT1, IRF4, ZHX2, SLC45A2, NOD2, IFNL2, VMP1, HDAC4, CHL1, SHROOM3, CRADD, FARP2, DLEU7, DCHS2, LRRC32, COPB1, CPA6, SEC31B, HPN, VEGFA, KRT5, MYL2, LMO1, TOMM40, FNDC3B, VAX1, ACTRT3, SF3B4, H2BC11, VTI1A, IL10RB, SIK3, TBX2, SCGN, NLRP11, MTAP, EIF3H, SLC5A5, GRIA4, VLDLR, ATXN2, HLA-DRB5, ZFHX3, MAPT, TCN1, HLA-DQA2, CABLES1, KIF1B, TAGAP, FADS2, IP6K3, FADS3, SCGB1A1, TSHZ2, SULT1A2, BCL10, TNF, HLA-DRB1, NR2F2, MBIP, AGBL1, HLA-DQB1, PPCDC, TFCP2L1, GRAMD1B, FOXE1, CTC1, PLEKHG1, NRBP1, LCE3D, HMGCR, CPLX3, HOXA4, SLC46A1, LIPC, CPEB4, CCNL1, ZPR1, PRDM16, SLC41A1, HLA-B, IRF8, PDE4D, MINDY4, CCN4, SLC30A6, DGKH, GCH1, ADCY5, SNX16, HK1, HAP1, ADAD1, PTPRD, CENPW, CBS, OASL, SCG5, PPIP5K1, ITPR2, C2CD4A, HHIP, PKD2L1, TBX6, SLC44A2, PVR, HLA-DOA, FUT1, ERBB3, CYP2C9, MED24, MYB, TSR1, GIPR, BYSL, ABO, CAV2, IL6R, COL4A1, WHR1, AHNAK, KLF4, NAB2, C4A, TRIM33, CCDC85B, HLA-DOB, HLA-A, TRIP6, FOXA2, CDKN2B, RARB, RAB14, STAT4, MAGT1, CIMAP1A, MLN, ISL1, VGLL3, SOD1, RAB5B, DKK1, ALDH16A1, EIF2AK4, GALNT2, MUC2, EDNRA, MED22, ICOS, HLA-DPB1, ADAR, POU2AF1, F7, DDC, PTHLH, TMEM184B, KLF12, MLANA, GGT1, CENPE, ZC3HC1, PHOX2B, CKB, CDC123, DNAH10, PDCD1, ADH7, PDZRN4, TYR, ACSM5, HBS1L, TLR6, BHLHE41, PCDH11X, RUNX1, ITIH4, PSORS1C1, ALDH2, PC, TBX21, PHLDB1

Column: srep32566-s2.xls-DISEASE_GENE-LMAN2L
Caption: Supplementary Dataset 1
Genes (199): CDK10, GPLD1, PSMA1, HLA-B, TBX21, TCF19, MUC5B, TEX14, CAV1, TUSC1, DNMT3A, STAT6, TMCO1, FUT1, CCND3, PRPS1, SLC45A2, FADS3, GBX2, MAPT, FGB, SFTPD, PARP8, TREM2, PPM1G, SERPINF2, HS3ST3B1, NOG, CDC42EP2, ABO, PSMA6, ATF7IP, TSPAN15, KIR3DL1, TTPA, PKNOX1, SLCO1B1, ENOX1, PSG1, ABCC8, HORMAD2, HLA-DRB1, HEMGN, EGLN1, CTRB1, ACHE, TNFRSF11A, XPA, NELFE, CPA6, MTR, MTHFR, FEN1, SULF1, PML, ATOH7, SLC30A8, PRRT1, CETP, IFNL3, SCN3B, ULK3, CDKN2B, ESR1, BCL10, ACADS, KLHL42, HLA-C, HLA-DQA2, STING1, FADS2, PMEL, PRMT6, GLT8D2, PAQR9, CREBBP, ZFAND1, WNT8B, TGFB2, LEKR1, INMT, EGR2, PROC, DGKD, LIPC, TAGAP, CPS1, IL6R, PDE4D, KLF14, FUT2, SKOR1, B3GNT3, SIAE, PDZK1, KIAA1755, ZNF365, VMA12, IGF1, ULBP3, SCARB1, ADHFE1, HLA-DQB2, CFDP1, F11, MYO6, GPR174, LRRC34, KCNMA1, PARVB, DYRK1B, NOD2, SERPINA1, STAT3, SUOX, CTNNA2, RNF39, CDKN2A, SPAST, IFNK, POLG, POU5F1, MCF2L, IL2, BMF, GCKR, TBKBP1, KCNQ5, HLA-DQA1, ARL15, HMGA2, ASCC1, GRB10, CTHRC1, OASL, HLA-DPA1, QPCTL, ITPR3, SLC22A4, HBS1L, GPR158, MICB, NAA25, MACROD2, CCR2, LAMB1, CYP2C19, C2CD4B, LEMD2, IRF8, BHLHE41, LRRC32, SLC12A7, PIGC, ADH5, APOE, PDCD1, BRAP, MECOM, BEST1, PSMD13, NECTIN2, NFKBIA, IL7R, STN1, SORT1, PRRX1, HKDC1, SH2B3, FAM3A, EXOC2, KLC1, TBC1D23, PPARG, ZNF676, ATP8B1, ZEB2, ATP6V0A2, GPNMB, SLC5A5, SOX6, HNF1B, EDEM3, FGFR3, TIMELESS, EWSR1, TNFRSF10B, SLC22A2, VEGFA, AUTS2, SPINK1, PGD, UBASH3A, MBL2, SCAMP5, FAT3, LDLR, ANP32A, VWA8

Column: srep32566-s2.xls-DISEASE_GENE-PTGFR
Caption: Supplementary Dataset 1
Genes (184): FABP3, ALMS1, CSF2, SULT2A1, CARD10, SELP, TNFSF11, INPP5F, CHMP4C, EDNRB, CDC5L, TRPM8, CD276, TMEM97, PPARG, TAX1BP1, SHE, LIPC, CFL1, KIR3DL1, DCBLD1, PROC, IRF5, KCNMB2, PDE7B, POLR1H, PRRC2A, SERPINA11, CCL4L2, DAGLA, FUT2, UNC5CL, PTPRN2, LAMA2, HCAR2, KLK2, HIF1AN, RIC8A, CELSR2, RPS26, FH, CRIPTO3, DAZL, PATE1, IL21, DGKB, LRRC32, APCS, POGZ, ACO1, CAPNS2, HHIP, SRGN, UBE2L3, SLC16A9, CPA6, NCBP1, ITM2A, TNFSF15, AGBL2, SEMA6A, TNFRSF10B, SPINK1, MOB3B, CEP250, PAX8, AREG, ITPKC, POMC, MAPT, NME7, MSRB3, MSR1, IFNL1, IRF8, HLA-DRA, LIF, MX2, WDR81, PYGL, PROZ, PCDH15, VPS13C, CLCN5, SDHD, FAF1, TNFRSF13B, CD40, DNM3, IGF2BP1, ZNF365, LAMB4, CTRB2, NOTCH4, CLEC16A, CCR3, KCNH5, VKORC1L1, MED20, PRPS1, HLA-C, SLC6A13, MYNN, SRD5A2, CDH10, PTPN11, PLA2R1, CALR3, REEP3, EOMES, FGFR3, ABO, MYB, LRP1, PRR15L, ZNFX1, SURF6, ADRA1A, WNT2, CHRNA3, NEDD9, YAP1, CYP2C9, ASCC1, ITIH4, MAGT1, LGR4, MICB, PTGER2, RAET1L, ARHGAP18, FEN1, TERT, DNAAF10, IPCEF1, PCSK7, TPO, NOX4, IRS1, CEP120, DYRK1B, PTEN, PDE4D, SAMM50, LPL, ANXA10, EWSR1, SRBD1, PITX2, KCNE2, WDR12, CDKN2B, PLD2, PSORS1C1, EDA2R, TOMM20, CFH, HLA-G, SYNGR1, RFX4, CST3, PHOX2B, U2AF1, WNT16, EGLN1, FUT3, SQSTM1, HLA-DPB1, C6orf15, CHRNA6, RAB3IL1, PPP1R13B, FADS3, UFSP1, ASAP3, ULK4, HLA-DRB1, MUC5AC, TREM2, TBX2, PADI6, UBE4B, HGFAC, PSMA6

Column: srep32566-s2.xls-DISEASE_GENE-CANCNA1C
Caption: Supplementary Dataset 1
Genes (174): UGT2B15, EFR3B, WDR4, ZFHX3, PICALM, LYPLAL1, MAN2A1, MSR1, TPO, HLA-DQB1, FEN1, GNL3, PCSK9, PAN2, SLC17A1, TERT, LPAR2, HLA-DRB1, HBS1L, MECOM, FH, PSORS1C1, HR, RRAS2, NFE2L3, HLA-DQA1, MLN, RCC2, DNAH11, FTH1, GLI2, CTHRC1, FADS2, PTEN, PKD2L1, KIFAP3, CACNA1I, TYR, JMJD1C, EGLN1, TNFRSF10B, SH2B3, THEM4, ITGB6, IL12A, NBPF3, TDRD10, GPR146, COL4A2, SYNPO2L, BRWD1, SLC14A2, VWF, TGIF2LX, CST4, TYRP1, TOX3, EPS15L1, COL4A1, SLC19A2, SPOCK3, ABCC8, KIR3DL1, BCL10, COPZ2, IRF4, KCNQ1, LRPAP1, PSMD9, TNFAIP1, LAMA2, FUT6, TP63, LDLR, MYRF, PPARG, CFB, LPCAT2, LIPH, LRP1B, PDXDC1, BHLHE41, ZNF536, AGMO, FCGRT, IL3, SPINK1, NOL10, PNPLA3, CABLES1, MMP12, CST6, TBL1XR1, IZUMO1, AKR1D1, PATE2, PHOX2B, HORMAD2, HLA-C, PRPS1, DENND2D, TRIML1, PTPRC, HLA-DQA2, TTPA, MMACHC, FTO, MSRB3, FGFR3, SERPINE1, TMOD1, GSDMC, TMEM232, GABBR1, MYO1D, ESR1, F5, ABO, RAB4B, TSPAN2, HLA-B, CD80, CHRNB3, DCAF4L2, SLC40A1, DDX6, RHBDL2, FLG, FCRL6, PTCH1, CLCN5, SUPV3L1, MPG, HRK, USP49, CFHR4, SPI1, HLA-DRA, MAFB, GALNT3, CDH9, BGLAP, AFAP1, SIRT3, FBXL19, MAPT, FA2H, BLTP1, ADH1B, LARP6, BEST1, ACACA, TOMM40, BAK1, PPIC, DYRK1B, RUNX3, ZNF827, MYH6, SERINC2, TRMT61A, CYLD, IRAK3, MICA, PSMB4, CNNM2, ROS1, ITGA3, LPL, SLC17A4, RNF114, MTMR3, NRCAM, SDHD

Column: srep32566-s2.xls-DISEASE_GENE-NCAN
Caption: Supplementary Dataset 1
Genes (160): SERPINE1, ADH6, LIF, PTEN, FH, IL1R2, UNCX, SPINK1, BCL10, CTHRC1, RET, KTN1, SLC17A3, MCCC1, FETUB, SGPP1, IRS1, FOXO1, SDHD, CST9, NFE2L1, TPO, MFAP2, TOMM40, NUP160, COLEC10, STARD13, SELENBP1, XRCC3, DAGLA, KCNE2, ABCC8, PRSS53, STAT4, VPS26A, SLC30A8, IRAK3, SULT2B1, DHCR7, C3, SFTPA2, ULK4, TACC3, ING1, BYSL, LY75, DAAM2, CFHR5, PEX14, IL4, MCM3AP, COL4A1, VAV3, CTSW, CEPT1, ASTN2, NT5C2, SLC9A9, EGLN1, ZIC2, IL13, INHBB, RGS22, NFIA, FGA, LMO7, WHRN, NXN, EVX1, MLXIPL, TUBA3C, SUPT3H, ANXA9, ALPL, NKX2-5, OPN1SW, LBH, PHOX2B, IREB2, PRPS1, F7, ALDH18A1, MGAT3, ZBTB10, SUMO1, ACADL, ECSCR, MAP2K5, SLC22A11, XPA, PTPRC, UBE2Q1, MSR1, NOD2, SPATS1, ASIP, ADAMTS7, CPXCR1, PYROXD2, FCGR2A, POLR3K, IL12B, WDR75, IRF8, SYCP2L, HLA-DOA, REL, ARHGAP23, TNFRSF1A, ITPR3, NR2F2, KIR3DL1, KCTD7, RPS11, GMDS, SNRNP40, MTMR3, ZMIZ1, SAMM50, BIN1, FCRL3, IGF1, HLA-F, RCL1, PROCR, GBF1, APOA1, PPP1R3A, HMG20A, GABARAPL2, SQSTM1, ZPR1, ZNF285, POGLUT1, SPAG17, ACKR1, CETP, ITGA3, LIPC, PATE3, PHLDB1, RASIP1, HLA-DRB1, NUP155, ADGRV1, TREH, VTN, PDK1, SORT1, CRIM1, ZNF746, MYC, G6PD, OLFML2B, MIX23, GRB14, INCENP, FCGRT, INTS10, NSRP1

Column: srep32566-s2.xls-DISEASE_GENE-DGKH
Caption: Supplementary Dataset 1
Genes (153): DPF2, MMUT, SMAD7, TGM3, PHOX2B, F13A1, PTPRJ, DPP6, RAD50, TGFBR2, SLC9A9, MYNN, SCARB1, RCN3, CCR6, ZCCHC17, NOD2, C3, ZFYVE21, MMP15, CDSN, SUMO1, NADSYN1, LPAR1, IL10, HNF1B, CMTM6, NLGN1, HOMER1, ACE, TNIP1, PATE4, PSMA6, TDRD3, FRS3, SEC16B, IL1R1, ITGA3, CATSPER3, COLEC10, TP53, CDC7, KARS1, SLCO1B3-SLCO1B7, HR, PLCL2, TG, PHLPP2, IRGM, TRIB1, MRPS6, BCL10, CCT3, ZNF184, NR1H3, CTSK, CETP, CALU, HLA-DPB1, RIT2, ABCC8, TAB1, MSR1, KIR3DL1, PPP1R3A, LIG4, HLA-C, PLA2R1, PDGFC, SDHB, ABCA1, KIR3DS1, RBBP8, TCF19, SH2B3, CSTA, EGLN1, LACC1, CXCR5, TMEM129, WNT4, GMPR, STXBP5, SAT2, TNFRSF1A, FUT2, DENND4A, IRAK3, DENND1A, SPINK1, RET, HAO1, RSPO3, SQSTM1, LRRC32, GSDMB, APOC1, SKAP1, PCSK1, IL5, IRF8, STING1, BRAP, CADM3, OR8U8, TERT, FRMD4A, PTEN, SYT10, CYP27B1, PKD2L1, ATXN2, LYPLAL1, NAT8, NISCH, CERS4, GLB1, CYP19A1, CDCA8, PNPLA3, BMAL1, SCGB1D1, HRG, PDE7B, SLC45A2, ADGRV1, SFTPA2, NMBR, FADS1, NRG1, CLCN5, ZCCHC2, TNFRSF11B, PCCA, MATK, MIPEP, NOTCH4, PSRC1, KCNT2, COL4A1, DLG5, WDR72, DACH1, CCDC27, HPRT1, SLC22A12, APOA4, C1S, FH, RAPGEF4, EFCAB5, PRDM6, MTMR3

Column: srep32566-s2.xls-DISEASE_GENE-AS3MT
Caption: Supplementary Dataset 1
Genes (139): TFPI, SCGB2A1, HABP2, PPP1R3B, GPSM3, PRSS2, ITGA3, HPRT1, TNFRSF1A, PITX1, CYP2A6, CCNE1, IFNL3, NUP155, HAO1, DDX6, PTEN, B3GNT2, FNDC4, IGF1R, SLC41A1, CHUK, IRGM, PTPRR, SCARB1, OSM, BCL10, AGAP2, DDX52, MTNR1B, APOA5, CSNK1G3, SPTLC3, ALOX5, EDNRB, FADS2, MTDH, HR, MAP3K7, ADGRV1, IL12RB2, NUP214, ZC3H11B, SNX11, CNTN1, ALOX12, RARB, FOXE1, RAB32, GLCCI1, ACY3, MSR1, CERS2, RPL13A, APOE, GGCX, DPP8, DFFB, SUMO1, C4B, GTF2A1L, CR1, SLC5A3, CYB561, NPRL3, RNF207, HNF4A, IL6R, PPP4R3B, EDA, PDE10A, KPNA1, LPCAT3, ALDH2, SPATS1, CDKN2A, TMEM18, LRRK1, STAB1, EGLN1, SLC22A5, SOX17, OR10J5, TP53, IFNG, LIPC, TBX3, TNFRSF11B, NME1, BAG6, HLA-DRB1, ATP1B2, LIG4, PYHIN1, PNLIPRP2, LDHD, SSH2, IRX5, CYP4F2, BCL6, ADGRD1, F13A1, CLCN5, AHSG, RAD51B, LRP5, SFTPA2, MYO16, TFE3, LPL, TNFRSF11A, ATP2A2, PTHLH, PDE3A, MYB, NOS2, CDK5RAP2, VTA1, CNTNAP2, CEP43, DNALI1, HTRA1, SLCO1A2, SIX6, SIPA1L2, PKNOX2, NKAIN1, RBMS1, PAQR6, HNF1A, POT1, HNF1B, OTUD3, TLK1, MAL2, HLA-DQA1, TGFBR3, ACADL, RECK

Column: srep32566-s2.xls-DISEASE_GENE-DCP1B
Caption: Supplementary Dataset 1
Genes (140): PRDM14, AHI1, MYL2, WDR5B, DLEC1, BCL11B, TFE3, TMTC2, COL4A1, PLA2G2E, PRF1, ALG1, POU6F2, JMJD1C, C4B, ACKR1, FUT2, SP110, KIR3DS1, MCL1, CPQ, EFHD1, SCGB2A2, HLA-DRB1, KCNE1, PPP6R3, ASPM, DIS3L2, POT1, RIPK2, DECR1, IFNG, DGKQ, ARHGAP42, RPS6KA4, APIP, IRGM, C1QTNF9B, GCKR, EGLN1, RPS11, NME1, RTKN2, SFTPA1, CXCL12, LPP, SAP30L, APOBEC3A, SDHB, PHB2, CCHCR1, CARD9, CPN1, TMEM150B, TSHR, MTNR1B, ANPEP, SLC17A2, TP53, DPP4, HABP2, ESR1, GNL2, PECR, NAT2, CADM1, HBS1L, HERC2, KCNU1, DCUN1D5, ADRB2, DUSP14, EDNRB, TENT4A, CNTNAP2, PSMB8, ASAH2, PDE8B, DLL1, SUMO1, CHRNA3, HBB, WDR1, FXR2, DNAH11, SCN5A, LCE3A, IGF2BP2, TNFRSF11B, ADIPOQ, TBX1, LIPC, TREH, HLA-DQB1, TCF7L2, EGLN2, WARS2, ZKSCAN3, PSORS1C1, TNFRSF1A, SIX2, IL33, GGCX, FGFR2, CLDN1, TRIB1, PLCL1, CTRC, NR3C2, ACHE, RHOU, TBX5, CCND1, IL23R, CLU, SLC38A10, ICA1, ETS1, ASCC1, CDKN2B, DMRT2, SMG5, CTNND2, IGDCC4, APOC3, ROBO4, APOE, GATM, PTEN, CEP104, FEN1, IRX6, HNF1B, CCR5, IL18R1, RASGRF1, PSMG1, LRP12, MLXIPL, DRAP1

Column: srep32566-s2.xls-DISEASE_GENE-CACNA1C
Caption: Supplementary Dataset 1
Genes (127): HABP2, JAZF1, VEGFA, PCDH7, CFHR1, SCARB1, HLA-DQA2, TMEM170A, ARID5B, MTNR1B, MUC21, ARL3, B3GNT7, MET, TP53, C4B, PLEC, HACD3, A1CF, PRDM11, TBX3, UIMC1, CCR5, IFNG, HLA-DQA1, SDHB, DERL3, KBTBD8, TMEM79, KCNH2, DLEC1, CBX6, IRGM, KCNJ2, ANGPTL3, LYPD3, RAB4B, PON1, PTEN, ITGA9, PCSK1, BOLL, SALL1, RFC4, PSMB9, KIF1B, TNS3, ZSCAN31, TFRC, DNAJC27, BMP4, INPP5E, SNIP1, SMAD3, ATXN2, SPIB, RAD51C, CRP, TBL2, CBX1, PSMA1, MMP12, MUC7, ERLIN1, CLPTM1L, EFEMP2, CLDN1, AFF3, PRDM16, ABCG2, PSMA6, DLC1, MICB, EGLN1, DUSP23, HNF1B, SYT9, ABCA7, COPZ1, FAM120B, PTGDR, THADA, TSC1, CCND1, LGR4, RORB, SCN5A, ZFPM2, ADH1B, GAK, NUP214, BTNL2, BUD13, TNFRSF11B, CD247, RNASET2, ZFHX4, SLC14A2, TOMM40, CTRC, IL13, IFT172, LMF1, IL18RAP, POT1, PRF1, CDH23, SLC37A2, IYD, SYT7, BACH2, SP140, GPR179, SLC34A1, SIX3, TBX15, TSLP, CADPS2, SETDB1, EHF, PTPN6, EDNRB, TCF19, OCA2, LIPH, ESR1, RNF186

Column: srep32566-s2.xls-DISEASE_GENE-CACNB2
Caption: Supplementary Dataset 1
Genes (122): TMPRSS6, EPHA10, TAP1, HLA-C, SHISA6, KCNJ11, BATF, MRC1, HDAC4, TNFRSF11B, SDK1, MSH5, VPS37D, MS4A6A, CTHRC1, KCNQ1, TRIM31, CLDN1, TEX14, UNC5B, CFHR2, AHNAK, C4A, ADGRV1, CD80, SLC5A11, MRPL45, GNPDA2, ZNF703, TGFBR2, DLC1, CCR5, ESR1, CXCL12, IYD, NAT8, PMPCA, IL12B, FUT2, SCN5A, ATXN2, FCER1A, CR1, SMARCB1, WNT7B, CDK5RAP3, CD34, EDNRB, BCAS3, ZFP36L2, MUC21, CHRNA5, ABCA1, KCNJ16, FER, LIN7C, IL10RB, HLA-DQB1, KREMEN1, SIX1, LRRC47, KNG1, NTAN1, ABCC4, PRCC, RPLP1, ABCC11, CNTNAP2, MIPEP, IL33R, EHBP1L1, ADH1C, RASGEF1A, BMP4, MMP16, RRAS2, CCND1, EHMT2, AS3MT, PLEKHH1, ARNT, LIPC, HABP2, DNM2, TMEM175, IFNG, STT3A, TJP1, HLA-G, IL2RA, TMEM231, CFTR, SDHB, ZPR1, TP63, PSG1, BRSK1, NCKAP5, PSMA6, PYROXD2, TEX101, CCDC85A, NBPF3, SLC34A1, SORT1, MMP13, PKDCC, SLC24A1, ITPKA, IL23R, PSORS1C1, NME4, LRIG1, ZMIZ1, VHLL, HLA-B, KLF3, LRPAP1, HNF1B, TRIM58, TNFRSF1A, FOXE1

Column: srep32566-s2.xls-DISEASE_GENE-CNNM2
Caption: Supplementary Dataset 1
Genes (109): BMP4, CHRNA5, IL23A, ST18, ZNRF3, CDKN2B, CFTR, TNFRSF13B, ST6GAL1, IFNG, OR2H1, KCNE2, FADS1, IGFBP3, XAGE3, TAL1, CASP10, DUSP10, APOE, CENPW, TGFBR2, COL4A2, ZNF365, ARSA, CCL11, RAD51B, TMPRSS6, RIN2, CD28, CYRIA, KNG1, CFHR3, ARVCF, HBA1, GCK, ALPL, SPON1, NDUFAF1, IYD, SLCO1B1, HLA-DQA2, ACAD10, CHRNA4, MC4R, MS4A4E, RSPO3, NLRP3, CCR5, NAT2, SLC25A44, TNFRSF11A, GDNF, OCA2, IRF5, ENTR1, KIF1B, KLF12, TMEM218, TAP2, MMP3, CDKN1B, CDK2, IFI16, DBN1, PCOLCE2, SLC34A1, PDXDC1, C4A, GABRA2, TJP2, MPHOSPH9, WDR59, GCLC, BAK1, RSPO1, PSORS1C2, EIF1AD, OPCML, TMEM229B, PIGU, CNTNAP2, RHOT2, DNM3, MSR1, PTPRF, PNPO, ALB, SLC29A3, GJA1, IL10RB, CSK, SCARB1, SDHC, UGT1A10, PRCC, AADAT, KMT5C, CACNB2, G6PC2, PTPN11, ALMS1, ATP1A2, HLA-C, HABP2, SOCS7, TBC1D1, HLA-DPB1, EVI5, CXCL12

Column: srep32566-s2.xls-DISEASE_GENE-CSMD1
Caption: Supplementary Dataset 1
Genes (113): ATG16L2, DGKB, SLC18A1, F13B, LAPTM4B, TCF19, TMEM150B, SDHC, OR10J1, COPS8, KIF21B, NR3C2, CTSW, SORT1, NCOA7, RSPO3, MSR1, STAT2, DUOXA2, CARD11, BAZ2A, MYCN, FADS1, SH2B3, TNFRSF11A, ATP10A, COL4A1, TMEM39A, UCK2, CHEK2, CNNM2, PHF10, FADS2, GCKR, HOXC13, PTEN, ZNF644, CCND2, CTLA4, MMP1, CDKN2A, CNTNAP2, POU5F1, GNB4, CAV2, F7, NHERF1, KLF9, PTPRF, ZFP1, BAZ1B, FAM89B, WDR90, ARL15, APOA5, TAL1, HLA-C, HLA-DQB1, C4A, IFNG, TGFBR2, DNMT3A, HLA-DQA1, NUSAP1, UGT1A8, HNF1B, IL10RA, ACTC1, MS4A6A, IKZF4, KMT5B, HERPUD1, NKX2-1, NCR3, TLR1, SYNRG, ALDH2, MICA, CASP10, CXCR1, GAL, CXCL12, SNCA, CCL11, GDNF, DENND1B, MBOAT7, ZMAT4, CSK, SCARB1, PSCA, ATP1A2, BMP4, NUDT12, WDR72, EDC3, CREBL2, HBA2, AKAP13, CDT1, APOC2, RAP1GAP, KIF1B, CFTR, TGM6, UGT1A3, BCL2, EYA1, SPPL2A, F12, GCLC, HTR2A, CHRNB4

Column: srep32566-s2.xls-DISEASE_GENE-ITIH3
Caption: Supplementary Dataset 1
Genes (98): IQCF5, MYC, SSPN, TNFRSF11A, PTEN, PSMB1, CYP17A1, GAL, ATP1A2, HLA-B, PTPRF, IL6, DCLK1, PRRT1, SPATA9, AGMO, RCBTB1, CDON, UGT1A4, SLC14A1, HEATR3, DYM, ZNF469, TNFAIP3, COL6A5, COG6, INTS10, NKX2-1, PRKCE, CDKN2B, GGTLC2, ZNF644, FADS2, MLXIPL, ABO, FGFR4, ICOS, LIG3, ABCA1, COX18, CASP10, SCN5A, HNMT, PSMA4, KCNH7, TSEN34, TADA2A, CENPW, MAPK10, LMAN1L, PIP5K1B, UMOD, IL10RA, COL4A1, EDN3, CPT1A, CARD11, NHERF1, IFNG, GCK, FADS3, RWDD3, NOTCH4, BACH2, CASS4, BMP4, GATA3, DUOXA2, F13A1, HCN4, ALK, TGFBR2, ARHGEF7, KIT, DGUOK, CBS, OCA2, IL1RN, GCLM, TCF19, FIBP, PTGES3, MYB, HLA-DQB1, SHANK2, ZBTB41, AR, BMP2, CD86, CAPZB, FOSL1, HLA-C, CAV1, PLEKHG6, FCHSD2, FAM234A, CXCL12, FES

Column: srep32566-s2.xls-DISEASE_GENE-MIR137
Caption: Supplementary Dataset 1
Genes (101): GBA1, UBE2E2, CASP7, TNIP1, SMARCAD1, CASP8, CCDC80, LITAF, CRTC1, TTF1, PRIMPOL, TBC1D3, GRK6, INA, EFEMP1, FGFR2, RCBTB1, IFNGR1, HLA-B, NFKB1, HLA-C, MICB, CD2AP, NTF4, PPARG, SERPINA1, CD163, EDN3, DLEC1, F13A1, SCARB1, ANKRD55, CLPTM1L, POMC, TNFRSF11A, PTEN, IL13, GNA12, GOSR2, CD164, KIT, RAD51C, LUC7L, IFNG, PFKP, TOMM7, UGT1A5, RELA, FOSL1, MSX1, CCDC57, STARD10, EYA4, SCN5A, RAD54B, IL38, RPN1, CACNA1A, BRD3, ICOSLG, ADAMTS9, IL4R, MYL2, SHANK2, FADS3, CASTOR1, TBP, CXCR1, AR, HBS1L, ADIPOQ, PABIR1, GCK, GCLM, APOA5, TGFBR2, LTA, NHERF1, APOB, PSMA4, CLEC16A, TET3, ALK, ITPR2, PBX2, GCKR, SHROOM3, LPL, ZMAT4, HLA-DRB1, OCA2, BANP, TAL2, TNFRSF1A, TGFB2, ANGPTL3, HSD17B13, KCNJ2, GAL, MYC, MMP1

Column: srep32566-s2.xls-DISEASE_GENE-DPYD
Caption: Supplementary Dataset 1
Genes (96): APOE, ZC3H11B, EIF2AK3, SCGB1D2, TNNI3K, FRMD8, ADCY5, TGFBR2, FLNB, BPTF, EDN3, ZNF600, TBC1D3F, GJA5, IGFBP5, PRIMPOL, ADIPOQ, ARSA, TTYH3, FADS1, CARD9, HFE, AR, BCAS3, SLC30A8, LIN28B, RAD54L, TAB1, SYT11, PRKAG2, GJD2, IFNGR1, CD28, NKX2-1, ITGA1, IBTK, PTPN22, MRTFB, UGT1A6, CABLES1, HPGDS, GPR19, HLA-DOA, CETP, IL4R, ADAM19, IL6ST, ITGB3, COPG2, CAMK4, GSTM1, RGS11, PFDN4, LTA, ACTA2, ZPR1, PTEN, TMPRSS2, GPD1, CACNA1A, ESR1, CSMD1, PAX4, TEX14, ATP2B1, GATA2, CD9, NECTIN3, NLGN3, FAM117B, ATG16L1, ACOXL, TPCN2, DYNLT2, VEGFA, SHANK2, TRIB1, MC1R, SPATA2, DUSP5, IL12A, MSX1, PDGFRA, MPPED2, NTF4, GAL, DCC, TNFRSF11A, NT5C2, CELF1, SNX32, NHERF1, SORT1, LMAN2, CCND1, DLC1
